Paper: PMC12738762
Source: Rummagene, which extracts columns of genes from supplementary tables. Genes are given as human symbols even where the study used another organism, and not in the table's order.

Column: 41598_2025_32565_MOESM1_ESM.docx-2-Monocytes
Genes (67): CSNK1A1L, CXCL1, ENPP5, HLA-DOB, IGF1, MEOX1, MMP9, MNDA, NEURL1, NR4A1, NRG1, OLFML2B, PALM, PAQR4, PCDH12, PGA4, PGA5, PLAGL2, POFUT1, PPM1N, PPP1R17, PTPRK, QRSL1, RHOC, RIN1, RRAS, RXFP2, S1PR3, SASH1, SCUBE2, SEMA3A, SFTPD, SIDT2, SLC18A1, SLC24A4, SLC45A1, SLC46A2, SLC5A10, SLC7A7, SMIM1, SOX15, SPIC, SPRED1, SVOPL, TAGLN, TBC1D8, TCF7L2, TCN2, TDRD9, TESC, TFF3, THAP10, TMEM176A, TMEM176B, TNFRSF8, TNS1, TTYH3, ULK2, UTRN, VMO1, VMP1, VNN2, VPS9D1, WDR62, XYLT1, ZG16B, ZNF703

Column: 41598_2025_32565_MOESM1_ESM.docx-2-Monocytes_1
Genes (69): CSF3R, CSNK1A1L, ELOVL4, ENPP5, H4C4, HLA-DOB, MELK, MEOX1, MME, MMP9, NEURL1, NR4A1, NRG1, OLFML2B, PALM, PAQR4, PCDH12, PGA4, PGA5, PLAGL2, POFUT1, POU2AF1, PPM1N, PPP1R17, PTPRK, RHOC, RIN1, RRAS, RXFP2, S1PR3, SASH1, SCUBE2, SEMA3A, SFTPD, SIDT2, SLC18A1, SLC24A4, SLC29A1, SLC45A1, SLC46A2, SLC5A10, SLC7A7, SMIM1, SOX15, SPIC, SPRED1, SVOPL, TAGLN, TBC1D8, TCF7L2, TCN2, TDRD9, TESC, THAP10, TMEM176A, TMEM176B, TNFRSF8, TNS1, TTYH3, ULK2, USP10, UTRN, VMO1, VMP1, VNN2, WDR62, XYLT1, ZG16B, ZNF703

Column: 41598_2025_32565_MOESM1_ESM.docx-2-Neutrophils
Genes (70): ABTB1, ACSL1, ADARB2, ADM, ALDH1A2, ALPL, ANGPT1, ANKRD34B, ANPEP, ANXA3, AOC2, AP5B1, AQP9, ARG1, ARHGAP28, ASF1B, ASPRV1, ATG2A, ATP13A5, ATP23, AVIL, AZU1, B3GNT5, BASP1, BEST1, BMX, BTNL3, BTNL8, C17orf107, C3orf62, C4BPA, CA4, CACNB4, CALD1, CBS, CD177, CD300LD, CDH17, CEACAM3, CFAP58, CFAP92, CFLAR, CHI3L1, CMTM2, CNTNAP3, CNTNAP3B, CREB5, CRISPLD2, CSAD, CSF3R, DRC12, EFNA1, ELOVL4, H3C7, H4C4, LMTK1, ME1, MELK, MKLN1, MME, POF1B, POU2AF1, QTGAL, SLC16A14, SLC29A1, SLC35G2, SMIM1, UBN1, USP10, VMP1

Column: 41598_2025_32565_MOESM1_ESM.docx-2-Neutrophils_1
Genes (70): ABTB1, ACSL1, ADARB2, ADM, ALDH1A2, ALPL, ANGPT1, ANKRD34B, ANPEP, ANXA3, AOC2, AP5B1, AQP9, ARG1, ARHGAP28, ASF1B, ASPRV1, ATG2A, ATP13A5, ATP23, AVIL, AZU1, B3GNT5, BASP1, BEST1, BMX, BTNL3, BTNL8, C17orf107, C3orf62, C4BPA, CA4, CACNB4, CALD1, CBS, CD177, CD300LD, CDH17, CEACAM3, CFAP58, CFAP92, CFLAR, CHI3L1, CMTM2, CNTNAP3, CNTNAP3B, CREB5, CRISPLD2, CSAD, DRC12, EDAR, EFNA1, GRAPL, H3C7, LMTK1, MCF2L2, ME1, MIDN, MKLN1, PLPP3, POF1B, QTGAL, SIGLEC8, SLC16A14, SLC1A7, SLC29A1, SLC35G2, TREM1, UBN1, USP10

Column: 41598_2025_32565_MOESM1_ESM.docx-2-Neutrophils_2
Genes (69): ECRG4, EDAR, FAM53C, FCGR2A, FCGR3B, FOS, FPR1, FPR2, G0S2, GALNT14, GK, GLT1D1, GNG10, GPRC5D, GPX3, GRAPL, H1-6, H2AC19, H2BC11, H2BC18, H2BC4, H3-7, H4C2, HCAR2, HDAC7, HEY1, HGD, HSPA6, HYCC2, ID1, IFITM2, IL1B, IL1R2, INKA2, IRAG1, KAZN, KCNJ15, KCNJ16, KCNJ2, KIAA0825, KIF27, LETM2, LITAF, LRG1, LRRC4, LRRK2, LY6G6F, LY6K, LY96, MADCAM1, MAK, MANSC1, MAP1LC3A, MB21D2, MBD6, MCF2L2, MGAM, MIA, MIDN, PLEKHG7, PLPP3, SEMG1, SIGLEC8, SIRPG, SLC16A14, SLC1A7, TRANK1, TREM1, UBN1

Column: 41598_2025_32565_MOESM1_ESM.docx-2-Neutrophils_3
Genes (68): DUSP4, ECRG4, FAM53C, FCGR2A, FCGR3B, FOS, FPR1, FPR2, G0S2, GALNT14, GK, GLT1D1, GNG10, GPR17, GPRC5D, GPX3, H1-6, H2AC19, H2BC11, H2BC18, H2BC4, H3-7, H4C2, HCAR2, HDAC7, HEY1, HGD, HSPA6, HYCC2, ID1, IFITM2, IL1B, IL1R2, INKA2, IRAG1, KAZN, KCNJ15, KCNJ16, KCNJ2, KIAA0825, KIF27, LETM2, LITAF, LRG1, LRRC4, LRRK2, LY6G6F, LY6K, LY96, MADCAM1, MAK, MANSC1, MAP1LC3A, MATN2, MB21D2, MBD6, MGAM, MIA, PLEKHG1, PLEKHG7, RPS6KA2, SEMG1, SFRP5, SIGLEC8, SIRPG, TP53INP2, TRANK1, TREM1

Column: 41598_2025_32565_MOESM1_ESM.docx-2-Neutrophils_4
Genes (67): DUSP16, DUSP4, GPM6A, GPR17, MAN1C1, MATN2, PHF24, PI3, PIP4P2, PITPNM3, PKN2, PLAAT2, PLEKHG1, PLIN5, PLPPR2, POLGARF, PPP1R12B, PROK2, PRRG4, PRTN3, PTGS2, PVALB, QPCT, R3HDM4, RAB36, RALBP1, RASSF3, RFX2, RNASE3, RNF149, RPS4Y2, RPS6KA2, RSPH14, SBNO2, SDC2, SEC14L1, SEMA3G, SEMG1, SFRP5, SHOC1, SLC19A1, SLC22A1, SLC22A4, SLC25A37, SLC26A8, SLC6A6, SLPI, SMCHD1, SOD2, SOX6, SPP1, SRXN1, ST6GALNAC2, STEAP4, SVIL, TECPR2, TEKT2, TEX54, TGM3, TLE3, TLR6, TMCC1, TMEM252, TNFAIP6, TNFRSF10C, TP53INP2, TRANK1

Column: 41598_2025_32565_MOESM1_ESM.docx-2-Neutrophils_5
Genes (66): DTL, DUSP16, GNG3, GPM6A, MAL, MAN1C1, PHF24, PI3, PIP4P2, PITPNM3, PKIG, PKN2, PLAAT2, PLIN5, PLPPR2, POLGARF, PPP1R12B, PROK2, PRRG4, PRTN3, PTGS2, PVALB, PYROXD2, QPCT, R3HDM4, RAB36, RALBP1, RASSF3, RFX2, RNASE3, RNF149, RPS4Y2, RPS6KA2, RSPH14, SBNO2, SDC2, SEC14L1, SEC14L2, SEMA3G, SHOC1, SLC19A1, SLC22A1, SLC22A4, SLC25A37, SLC26A8, SLC6A6, SLPI, SMCHD1, SOD2, SOX6, SPP1, SRXN1, ST6GALNAC2, STEAP4, SVIL, TECPR2, TEKT2, TEX54, TGM3, TLE3, TLR6, TMCC1, TMEM252, TNFAIP6, TNFRSF10C, TP53INP2

Column: 41598_2025_32565_MOESM1_ESM.docx-2-Neutrophils_6
Genes (65): DTHD1, DTL, GLYATL1B, GNG3, LRRN3, MAL, PCDHGA12, PHF24, PI3, PIP4P2, PITPNM3, PKIG, PKN2, PLIN5, PLPPR2, POLGARF, PPP1R12B, PROK2, PRRG4, PRSS33, PRTN3, PTGS2, PVALB, PYROXD2, QPCT, R3HDM4, RAB36, RALBP1, RASSF3, RFX2, RNASE3, RNF149, RPS4Y2, RSPH14, SARDH, SBNO2, SDC2, SEC14L1, SEC14L2, SHOC1, SLC19A1, SLC22A1, SLC22A4, SLC25A37, SLC26A8, SLC6A6, SLPI, SMCHD1, SOD2, SOX6, SPP1, SRXN1, ST6GALNAC2, STEAP4, SVIL, TECPR2, TEKT2, TEX54, TGM3, TLE3, TLR6, TMCC1, TMEM252, TNFAIP6, TNFRSF10C

Column: 41598_2025_32565_MOESM1_ESM.docx-2-Eosinophils
Genes (64): ADORA3, ALOX15, AOC1, ARHGEF33, ASB2, AVP, CAMK1, CAT, CCL23, CCL4L2, CEBPE, CFAP276, CHST13, CYSLTR2, DIXDC1, DSC1, DTHD1, ECHDC3, EPX, F8A2, F8A3, FAM170B, FHL3, FOXI1, FRMD4A, FRRS1, GADD45G, GAPT, GATA1, GLYATL1B, GSTM4, HAS1, HES1, HES4, HES6, IDO1, IL34, KCNJ8, KHDRBS3, LGALS12, LIMS3, LOXL1, LRRC17, LRRN3, LYPD1, MARCKSL1, MARK3, MGAT4B, MYCT1, NAA80, OLIG2, PAX5, PCDHGA12, PDE4D, PIP5K1B, PNMA6A, PPDPF, PPP1R1B, PPP2R5B, PRKCZ, PRSS33, PYROXD2, S1PR5, SARDH

Column: 41598_2025_32565_MOESM1_ESM.docx-2-Eosinophils_1
Genes (64): ADORA3, ALOX15, AOC1, ARHGEF33, ASB2, AVP, CAMK1, CAT, CCL23, CCL4L2, CEBPE, CFAP276, CHST13, CYSLTR2, DIXDC1, DPY19L2, DSC1, ECHDC3, EPX, F8A2, F8A3, FAM170B, FHL3, FNDC11, FOXI1, FRMD4A, FRRS1, GADD45G, GAPT, GATA1, GSTM4, HAS1, HES1, HES4, HES6, IDO1, IL34, KCNJ8, KHDRBS3, LGALS12, LIMS3, LONRF3, LOXL1, LRRC17, LYPD1, MARCKSL1, MARK3, MGAT4B, MYCT1, NAA80, NEFH, OLIG2, P2RX5, PAX5, PDE4D, PIP5K1B, PNMA6A, PPDPF, PPP1R1B, PPP2R5B, PRKCZ, PRSS33, S100B, S1PR5

Column: 41598_2025_32565_MOESM1_ESM.docx-2-Eosinophils_2
Genes (63): ADORA3, ALOX15, AOC1, ARHGEF33, ASB2, AVP, CAMK1, CAT, CCL23, CCL4L2, CEBPE, CFAP276, CHST13, CYSLTR2, DIXDC1, DPP4, DPY19L2, ECHDC3, EPX, F8A2, F8A3, FAM170B, FCRLA, FHL3, FNDC11, FOXI1, FRRS1, GADD45G, GAPT, GATA1, GSTM4, HAS1, HES1, HES4, HES6, IDO1, IL34, KCNJ8, KHDRBS3, LGALS12, LIMS3, LNP1, LONRF3, LRRC17, LYPD1, MARCKSL1, MARK3, MGAT4B, MYCT1, NAA80, NAAA, OLIG2, OSBPL10, P2RX5, PDE4D, PIP5K1B, PNMA6A, PPDPF, PPP1R1B, PPP2R5B, PRKCZ, RTN4R, S100B

Column: 41598_2025_32565_MOESM1_ESM.docx-2-B-Cells
Genes (61): ABCB4, AICDA, AIM2, AKAP6, APBB2, APOD, ARL14, ARL4D, BANK1, BEND5, BHLHE41, BLK, CCN2, CD19, CD200, CD22, CD72, CD79A, CD79B, CD81, CELSR1, CEP295NL, CHAD, CHL1, CLEC17A, CNFN, CNTNAP2, COCH, COL19A1, COL4A3, COL4A4, CORO2B, CPNE5, CR2, CXCR5, DBNDD1, DKKL1, DLGAP5, DNAJC5B, DPP4, DSP, DYNC2I2, E2F5, EBF1, EHD3, ELL3, FAM177B, FAM3C, FBXO10, FCER2, FCRL1, FCRL2, FCRL5, FCRLA, LMCD1, LNP1, MYO7A, NTNG1, OSBPL10, RTKN2, RTN4R

Column: 41598_2025_32565_MOESM1_ESM.docx-2-B-Cells_1
Genes (61): ABCB4, AICDA, AIM2, AKAP6, APBB2, APOD, ARL14, ARL4D, BANK1, BEND5, BHLHE41, BLK, CCN2, CD19, CD200, CD22, CD72, CD79A, CD79B, CD81, CELSR1, CEP295NL, CHAD, CHL1, CLEC17A, CNFN, CNTNAP2, COCH, COL19A1, COL4A3, COL4A4, CORO2B, CPNE5, CR2, CXCR5, DBNDD1, DKK3, DKKL1, DLGAP5, DNAJC5B, DSP, DYNC2I2, E2F5, EBF1, EHD3, ELL3, FAM174A, FAM177B, FAM3C, FBXO10, FCER2, FCRL1, FCRL2, FCRL5, LIM2, LMCD1, MYO10, NIPAL4, NTNG1, RORC, RTKN2

Column: 41598_2025_32565_MOESM1_ESM.docx-2-B-Cells_6
Genes (41): CPNE7, CTLA4, DYNLT4, DYSF, LAG3, LAIR2, MERTK, OTX1, PF4, RGCC, RGPD2, SLC26A4, SLC2A5, SLC38A11, SNX22, SOBP, SOX5, SPACA3, SSPN, STEAP1B, STK33, SYBU, SYNPO, SYT1, TAL2, TAS1R3, TEAD2, TEX9, TLR10, TNFRSF13B, TNFRSF13C, TUBB3, UGT2B17, UGT8, USP6NL, VPREB1, VPREB3, WNT16, ZBTB32, ZNF318, ZNF860

Column: 41598_2025_32565_MOESM1_ESM.docx-2-B-Cells_7
Genes (40): CPA5, CPNE7, DYNLT4, KRT73, LAG3, MARCO, ORM2, OTX1, REG4, RGCC, SLC26A4, SLC2A5, SLC38A11, SNX22, SOBP, SOX5, SPACA3, SSPN, STEAP1B, STK33, SYBU, SYNPO, SYT1, TAL2, TAS1R3, TEAD2, TEX9, TLR10, TNFRSF13B, TNFRSF13C, TUBB3, UGT2B17, UGT8, USP6NL, VPREB1, VPREB3, WNT16, ZBTB32, ZNF318, ZNF860

Column: 41598_2025_32565_MOESM1_ESM.docx-2-B-Cells_8
Genes (40): COLQ, CPA5, DUSP1, KRT2, KRT73, MAFB, ORM1, ORM2, RCAN3, REG4, SLC26A4, SLC2A5, SLC38A11, SNX22, SOBP, SOX5, SPACA3, SSPN, STEAP1B, STK33, SYBU, SYNPO, SYT1, TAL2, TAS1R3, TEAD2, TEX9, TLR10, TNFRSF13B, TNFRSF13C, TUBB3, UGT2B17, UGT8, USP6NL, VPREB1, VPREB3, WNT16, ZBTB32, ZNF318, ZNF860

Column: 41598_2025_32565_MOESM1_ESM.docx-2-T-Cells
Genes (62): ABCD2, ACER1, ACSL6, ACTG2, ADAM12, ADAM23, ADGRG1, ADIRF, ADTRP, APBA2, APBB1, AQP3, B3GALT2, B3GAT1, BAG3, BATF, BCL11B, BEX3, BFSP2, BIRC5, BNC2, BOLL, C20orf204, CA6, CACNB3, CAMK4, CAPN5, CCDC57, CCL20, CCNB2, CCR4, CCR7, CCR8, CD248, CD28, CD3D, CD3G, CD40LG, CD5, CD6, CD8A, CD8B, CDO1, CEP55, CFAP95, CFH, CHN1, CHODL, CIART, CLIC5, COL6A2, COLQ, DRC1, DRC2, DUSP1, KRT1, KRT2, LYPD2, NTNG2, ORM1, RCAN2, RCAN3

Column: 41598_2025_32565_MOESM1_ESM.docx-2-T-Cells_1
Genes (61): ABCD2, ACER1, ACSL6, ACTG2, ADAM12, ADAM23, ADGRG1, ADIRF, ADTRP, APBA2, APBB1, AQP3, B3GALT2, B3GAT1, BAG3, BATF, BCL11B, BEX3, BFSP2, BIRC5, BNC2, BOLL, C20orf204, CA6, CACNB3, CAMK4, CAPN5, CCDC57, CCL20, CCNB2, CCR4, CCR7, CCR8, CD248, CD28, CD3D, CD3G, CD40LG, CD5, CD6, CD8A, CD8B, CDO1, CEP55, CFAP95, CFH, CHN1, CHODL, CIART, CLIC5, COL6A2, DHX34, DRC1, DRC2, KLRG1, KRT1, LYNX1, NSUN7, NTNG2, RBM11, RCAN2

Column: 41598_2025_32565_MOESM1_ESM.docx-2-T-Cells_2
Genes (61): DHRS13, DHX34, EPHX2, EPHX4, FAAH2, FAIM2, FAM149A, FAM167B, FAM169A, FAM171A1, FAM241B, FANK1, FBLN7, FBXO15, FEZ1, FGFBP2, FHIT, FLT3LG, FLT4, FOXB1, FOXP3, GFPT2, GJB6, GLB1L3, GPA33, GPR171, GRAP2, GSC, GTSF1L, GZMH, HACD1, HAPLN3, HKDC1, HOXC5, HPCAL4, HSD11B1, HYKK, ICA1, ICOS, IFNG, IKZF4, IL23R, IL32, IL6ST, ISM1, ITGAE, ITPKA, ITPRIPL1, JAKMIP1, KALRN, KCNA2, KIAA1671, KIF19, KIR3DL1, KLRG1, LPL, NRBF2, NSUN7, RASGRP1, RBM11, ZBTB42

Column: 41598_2025_32565_MOESM1_ESM.docx-2-T-Cells_3
Genes (61): DEFA4, DHRS13, EPHX2, EPHX4, FAAH2, FAIM2, FAM149A, FAM167B, FAM169A, FAM171A1, FAM241B, FANK1, FBLN7, FBXO15, FEZ1, FGFBP2, FHIT, FLT3LG, FLT4, FOXB1, FOXP3, GFPT2, GJB6, GLB1L3, GPA33, GPR171, GRAP2, GSC, GTSF1L, GZMH, HACD1, HAPLN3, HKDC1, HOXC5, HPCAL4, HSD11B1, HYKK, ICA1, ICOS, IFNG, IKZF4, IL23R, IL32, IL6ST, ISM1, ITGAE, ITPKA, ITPRIPL1, JAKMIP1, KALRN, KCNA2, KIAA1671, KIF19, KIR3DL1, LKAAEAR1, NPR3, NRBF2, RASGRF2, RASGRP1, VSTM1, ZBTB42

Column: 41598_2025_32565_MOESM1_ESM.docx-2-T-Cells_4
Genes (61): DEFA3, DEFA4, LILRA1, MID2, MLF1, MMP28, MORC2, MPRIP, MT3, MTUS1, MXRA8, NECAB2, NEDD4L, NEFL, NELL2, NMU, NOG, NOS3, NPDC1, NPR3, NR3C2, NRCAM, NSG1, NTN4, OGN, OXNAD1, PAGE5, PAK3, PARVA, PBX4, PCLAF, PCSK1N, PDCD1, PDGFB, PI16, PIK3IP1, PKIA, PKMYT1, PLCL1, PLEK2, PLEKHB1, PLK1, PLLP, PLPP2, PM20D1, PMCH, PODN, PPP1R3F, PRG4, PRSS35, PSAT1, PTCH1, PTTG1, PZP, RAB25, RAB6B, RAI2, RASGRF2, VLDLR, VSTM1, ZBTB42

Column: 41598_2025_32565_MOESM1_ESM.docx-2-T-Cells_5
Genes (61): DEFA1, DEFA3, L1TD1, MID2, MLF1, MMP28, MORC2, MPRIP, MT3, MTUS1, MXRA8, NBEAL2, NECAB2, NEDD4L, NEFL, NELL2, NMU, NOG, NOS3, NPDC1, NR3C2, NRCAM, NSG1, NTN4, OGN, OXNAD1, PAGE5, PAK3, PARVA, PBX4, PCLAF, PCSK1N, PDCD1, PDGFB, PI16, PIK3IP1, PKIA, PKMYT1, PLCL1, PLEK2, PLEKHB1, PLK1, PLLP, PLPP2, PM20D1, PMCH, PODN, PPP1R3F, PRG4, PRSS35, PSAT1, PTCH1, PTTG1, PZP, RAB25, RAB6B, RAI2, TWIST2, VLDLR, VSTM1, ZNF658

Column: 41598_2025_32565_MOESM1_ESM.docx-2-T-Cells_6
Genes (49): CYSTM1, DEFA1, KLF1, NAMPT, NBEAL2, NCOR2, SLC16A4, SLC44A3, SLC4A10, SNPH, SOAT2, SPMIP8, SPOCK2, SPON1, SPON2, SSTR3, ST6GALNAC1, STMN3, SUSD4, SYTL2, TAFA1, TARP, TCEA3, THEM5, THEMIS, TIGIT, TIMD4, TJP3, TM4SF19, TMEM116, TMEM132C, TMEM171, TMEM204, TMEM255A, TMIE, TMPRSS3, TNFRSF25, TNFRSF4, TNIP3, TNNC1, TPBG, TPO, TRABD2A, TRAF1, TRPC6, TWIST2, VLDLR, ZNF467, ZNF658

Column: 41598_2025_32565_MOESM1_ESM.docx-2-T-Cells_7
Genes (51): CYP4F3, CYSTM1, ITLN1, N4BP1, NAMPT, NCOR2, SDR16C5, SLC16A4, SLC44A3, SLC4A10, SNPH, SOAT2, SPMIP8, SPOCK2, SPON1, SPON2, SSTR3, ST6GALNAC1, STMN3, SUSD4, SYTL2, TAFA1, TARP, TCEA3, THEM5, THEMIS, TIGIT, TIMD4, TJP3, TM4SF19, TMEM116, TMEM132C, TMEM171, TMEM204, TMEM255A, TMIE, TMPRSS3, TNFRSF25, TNFRSF4, TNIP3, TNNC1, TNNT1, TPBG, TPO, TRABD2A, TRAF1, TRPC6, TWIST2, ZFP36L1, ZNF467, ZNF658

Column: 41598_2025_32565_MOESM1_ESM.docx-2-T-Cells_8
Genes (33): CXCR2, CYP4F3, INSIG1, MXD1, N4BP1, SCN3A, SDR16C5, TMIGD3, TNNT1, TRIM16, TRIM69, TROAP, TRPC6, TSHZ2, TSPAN15, TSPAN6, TTC16, TTC39C, UBASH3A, ULBP2, UNC45B, UTS2, VIT, VSIG1, WNT1, WNT7A, ZCCHC12, ZDHHC18, ZFP36L1, ZNF467, ZNF683, ZNF80, ZWINT

Column: 41598_2025_32565_MOESM1_ESM.docx-2-T-Cells_9
Genes (33): CXCR1, CXCR2, IL10, MX2, MXD1, RASSF6, SCN3A, TMEM273, TMIGD3, TNNT1, TRIM16, TRIM69, TROAP, TSHZ2, TSPAN15, TSPAN6, TTC16, TTC39C, UBASH3A, ULBP2, UNC45B, UTS2, VIT, VSIG1, WNT1, WNT7A, XPO6, ZCCHC12, ZDHHC18, ZFP36L1, ZNF683, ZNF80, ZWINT

Column: 41598_2025_32565_MOESM1_ESM.docx-2-T-Cells_10
Genes (33): CXCL8, CXCR1, ICAM4, MSL1, MX2, RALGPS2, RASSF6, THBS4, TMEM273, TMIGD3, TRIM16, TRIM69, TROAP, TSHZ2, TSPAN15, TSPAN6, TTC16, TTC39C, UBASH3A, ULBP2, UNC45B, UTS2, VIT, VSIG1, WDFY3, WNT1, WNT7A, XPO6, ZCCHC12, ZDHHC18, ZNF683, ZNF80, ZWINT

Column: 41598_2025_32565_MOESM1_ESM.docx-2-ABCC3
Genes (65): ABCC6, ACP2, ALDH1A1, AP2A1, APOBEC3A, ARHGAP29, AVPR2, C1QA, C1QC, C1orf53, C2, C3, CABP4, CCDC149, CCL8, CD300E, CD300H, CDH23, CDKN1C, CDKN2B, CDYL2, CKB, CLEC5A, CNTLN, CRYBB1, CSF1R, CTSK, CTSL, CTTNBP2, CXCL10, CXCL2, CXCL6, CXCL8, CYP1B1, CYSRT1, DENND2B, EDN1, EGR2, ELAVL4, EPB41L3, EPHA1, EPS8, ERRFI1, FBN2, FCGR3A, FIBCD1, FMNL2, FXYD6, FZD1, GPBAR1, GPNMB, GPR20, GSTA4, GUCY1B1, HMOX1, MPZL1, MSL1, RAB30, RALGPS2, TFF3, THBS4, TMEM273, VPS9D1, WDFY3, XPO6

Column: 41598_2025_32565_MOESM1_ESM.docx-2-NEURL1
Genes (64): CXCL1, CXCL6, EPHA1, IGF1, MNDA, MPZL1, NR4A1, NRG1, OLFML2B, PALM, PAQR4, PCDH12, PGA4, PGA5, PLAGL2, POFUT1, PPM1N, PPP1R17, QRSL1, RAB30, RHOC, RIN1, RRAS, RXFP2, S1PR3, SASH1, SCUBE2, SEMA3A, SFTPD, SIDT2, SLC18A1, SLC24A4, SLC45A1, SLC46A2, SLC5A10, SLC7A7, SOX15, SPIC, SPRED1, SVOPL, TAGLN, TBC1D8, TCF7L2, TCN2, TDRD9, TESC, TFF3, THAP10, THBS4, TMEM176A, TMEM176B, TNFRSF8, TNS1, TTYH3, ULK2, UTRN, VMO1, VNN2, VPS9D1, WDFY3, WDR62, XYLT1, ZG16B, ZNF703
